Paper: PMC8481293
Source: Rummagene, which extracts columns of genes from supplementary tables. Genes are given as human symbols even where the study used another organism, and not in the table's order.

Column: 41418_2021_820_MOESM7_ESM.xlsx-Supplementary_Table_S3-Supplementary_Table_S3_List_of_genes_deregulated_following_JAM-A_silencing_in_2D_cells_JAM-A_shRNA_Vs_control
Caption: grown in 2D, and PDOs established from CRC liver metastases growing in 3D (Fig. **1**)  Supplementary Tables
Genes (40): BAMBI BAP1 BMP2 BMP4 BMP7 BMP8A BNIP3 COL2A1 COL4A3 COL4A4 COL5A1 DKK1 ETV4 FGFR2 GNG4 GRIN2B ID1 KAT2B LIG4 LTBP1 MECOM MRPS5 MYB MYCN MYD88 NKD1 PDGFRA PIK3CB PLCB1 PPARG RBX1 RPS6KA5 RUNX1 SMARCB1 SOCS1 SOCS2 SPRY4 STAT1 TGFBR2 THBS1

Column: 41418_2021_820_MOESM7_ESM.xlsx-Supplementary_Table_S4-Supplementary_Table_S4_List_of_genes_validated_by_RT-PCR_following_JAM-A_silencing_in_2D_caco-2_cells_JAM-A_shRNA_Vs_control
Caption: grown in 2D, and PDOs established from CRC liver metastases growing in 3D (Fig. **1**)  Supplementary Tables
Genes (10): BAMBI BMP7 BMP8A COL2A1 COL4A3 COL4A4 COL5A1 LTBP1 MYB THBS1

Column: 41418_2021_820_MOESM7_ESM.xlsx-Supplementary_Table_S5-Supplementary_Table_S5_List_of_genes_deregulated_following_JAM-A_silencing_in_3D_organoids_JAM-A_shRNA_Vs_control
Caption: grown in 2D, and PDOs established from CRC liver metastases growing in 3D (Fig. **1**)  Supplementary Tables
Genes (303): ACVR1B ACVR1C AFDN AGK AKT2 ALKBH3 AMER1 APH1B ARMH3 ATM ATR ATRX AXIN1 AXIN2 B2M BAIAP3 BAMBI BCL2L1 BCOR BID BMP7 BNIP3 CACNB2 CAPN2 CARD11 CASP3 CASP7 CASP8 CBL CBLC CCND1 CCND2 CCND3 CD19 CD40 CDC14A CDC14B CDC25C CDK6 CDKN1A CDKN1B CDKN1C CDKN2B CEBPA CIC CNOT4 COL11A2 COL27A1 COL5A2 CREB3L1 CXCL8 DAXX DDB2 DHX16 DKK1 DKK4 DNMT3A DUSP10 DUSP2 DUSP4 DUSP8 EFNA1 EFNA2 EFNA3 EGFR EIF2B4 EIF4EBP1 ENDOG EP300 EPHA2 ERBB2 ERCC2 ETS2 ETV4 ETV7 EZH2 FANCB FANCC FANCE FANCF FANCL FGF11 FGF13 FGF19 FGF20 FGF3 FGF9 FGFR1 FGFR2 FGFR3 FLNA FOS FOSL1 FOXO4 FUBP1 FUT8 FZD10 FZD7 GATA2 GNA11 GNAQ GNAS GPC4 GRB2 GRIN2B GSK3B GTF2H3 GZMB H3-3A H3C2 HDAC1 HDAC2 HDAC3 HDAC4 HDAC6 HES5 HGF HHEX HMGA1 HNF1A HRAS HSP90B1 HSPB1 ID2 ID4 IDH2 IGF1R IGFBP3 IKBKG IL1B IL1R1 IL1R2 IL1RAP IL20RA IL22RA1 IL23A IL23R IL6R INHBB IRAK2 ITGA2 ITGA6 ITGA9 ITGB4 ITGB8 JAG2 JAK1 JAK2 JUN KAT2B KDM5C KITLG KMT2C LAMA3 LAMA5 LAMC2 LAT LEF1 LIF MAD2L2 MAML2 MAP2K2 MAP2K4 MAP2K6 MAP3K1 MAP3K20 MAP3K8 MAPK1 MAPK3 MAPK8 MAPK9 MDC1 MDM2 MECOM MED12 MEN1 MGMT MLF1 MLH1 MLLT3 MRPS5 MSH6 MTMR14 MTOR MYD88 NF1 NF2 NFE2L2 NFKB1 NFKBIA NFKBIZ NGFR NKD1 NOL7 NOTCH3 NR4A1 NRAS NSD2 NTHL1 NTRK2 NUPR1 PBRM1 PCK1 PDGFC PGF PHF6 PIK3CA PIK3CB PIK3R1 PIK3R3 PIM1 PLA1A PLA2G10 PLA2G2A PLA2G4F PLAT PLAU PLD1 PML POLD4 POLR2D POLR2H POLR2J PPP2R1A PPP2R2B PPP2R2C PPP3R1 PRKAA2 PRKACA PRKAR1B PRKX PRLR PRPF38A PTTG2 RAC2 RAC3 RAD50 RAD52 RAF1 RASAL1 RBX1 RELA RFC4 RHOA RIN1 RPA3 RPS27A RPS6KA6 RRAS2 SAP130 SF3B1 SFN SGK2 SHC1 SHC3 SHC4 SMAD2 SMAD9 SMARCA4 SMC1A SMO SOCS2 SOS1 SOS2 SOX9 SPOP SPRY1 SPRY2 STAG2 STAT1 TCF7L1 TET2 THBS1 THEM4 TIAM1 TLX1 TMPRSS2 TMUB2 TNF TNFRSF10C TNFRSF10D TNFSF10 TRIM39 TSC1 TSPAN7 TTC31 TTK UBB USP39 VEGFA VEGFD VPS33B WEE1 WIF1 WNT11 WNT2B WNT3 WT1 XRCC4 ZKSCAN5 ZNF143 ZNF346 ZNF384

Column: 41418_2021_820_MOESM9_ESM.xlsx-Primers-List_of_primers_used_in_the_paper
Caption: List of Reagents
Genes (12): BAMBI BMP7 BMP8A COL2A1 COL4A3 COL4A4 COL5A1 GAPDH LTBP1 MYB RUNX1 THBS1
